Paper: PMC7882098 (part 1 of 2)
Gene lists read by software from the paper's tables and supplementary files (Rummagene). Names were converted to human gene symbols, whatever the organism studied; row order is not kept.

Column: CTM2-11-e328-s010.xlsx-Sheet1-Table_S6_Identification_1904_intersected_genes_based_on_the_RNA-seq_and_Chip-seq_data
Caption: as vascular endothelial growth factor A (VEGFA), β‐catenin, FGFR1, and MAPK4 (Figure 5G; Table **S6**)  Supporting information  Click here for additional data file
Genes (1895): A2M, AADAT, AAMDC, AASDH, ABCA1, ABCA4, ABCA5, ABCC10, ABCC2, ABCC6, ABHD10, ABHD11, ABL2, ACAD10, ACAP3, ACER2, ACKR3, ACOT11, ACOT2, ACP3, ACSL5, ACTC1, ACTL10, ACTL8, ACTMAP, ACVR2A, ADAM12, ADAM23, ADAMTS1, ADAMTS10, ADAMTS4, ADAMTS5, ADAMTS6, ADAMTS8, ADAMTSL4, ADAP1, ADAT1, ADAT2, ADCK1, ADCY7, ADGRA2, ADGRF1, ADGRG1, ADGRG2, ADGRL4, ADI1, ADM2, ADNP, ADORA1, ADRA1B, ADSS1, AGAP5, AGAP9, AGBL5, AGMAT, AGPAT3, AGT, AGTRAP, AHR, AJUBA, AK4, AKR1B10, AKR1B15, AKR7A2, AKTIP, ALDH16A1, ALDH1B1, ALDH3A1, ALDH3A2, ALDH3B1, ALDOA, ALG14, ALG5, ALG6, ALKBH3, ALKBH4, ALKBH6, ALKBH8, ALOXE3, ALPI, ALPK2, ALPL, ALPP, ALS2, ALX4, AMER1, AMN1, AMOTL2, ANG, ANGPT1, ANGPTL2, ANK1, ANK3, ANKMY1, ANKRD13B, ANKRD18B, ANKRD26, ANKRD37, ANKRD50, ANO2, ANO7, ANO9, ANP32B, ANP32E, ANTXR2, ANXA3, ANXA8, AOC1, AOX1, AP1G2, AP1M2, AP3B2, AP4S1, APBB1, APELA, APH1B, APLN, APOBEC3B, APOL6, APOLD1, AQP1, AQP3, AQP7, AR, ARAP1, ARC, AREG, ARHGAP23, ARHGAP26, ARHGAP28, ARHGAP30, ARHGAP4, ARHGAP40, ARHGEF10L, ARHGEF16, ARHGEF2, ARHGEF25, ARHGEF28, ARHGEF37, ARID1B, ARID3A, ARID5B, ARK2C, ARL15, ARL4A, ARL6, ARL6IP1, ARMC2, ARNT2, ARPIN, ARRDC4, ARSI, ASAH2, ASAH2B, ASB16, ASIC1, ASPNAT, ATAD5, ATF1, ATF7IP, ATG16L2, ATG4A, ATOH8, ATP10A, ATP10D, ATP11B, ATP13A2, ATP6V0A4, ATP6V1C2, ATP8B4, ATP9A, AVPR2, AZIN2, B3GAT3, B3GNT3, B3GNT5, B4GALNT4, B4GALT2, BACE2, BAG1, BAIAP2L2, BAIAP3, BATF3, BBX, BCAP29, BCAT1, BCL7A, BCL9L, BCOR, BDKRB2, BDNF, BEGAIN, BEND3, BEND6, BEST1, BEST4, BIRC7, BMF, BMP2K, BMP5, BMP8B, BMPER, BNC2, BNIP1, BOC, BRCA2, BRF2, BRICD5, BRINP1, BRSK2, BSN, BST2, BTD, BTG1, BTN3A1, BTN3A2, BTN3A3, BUB1, C10orf90, C10orf95, C11orf86, C16orf46, C19orf12, C1QTNF1, C1QTNF6, C1R, C1RL, C1S, C1orf116, C1orf167, C1orf21, C1orf216, C20orf144, C3, C3orf18, C4BPA, C4BPB, C5AR1, C5AR2, CA11, CA12, CA9, CACNA1H, CACNA2D2, CACNB1, CALD1, CALHM2, CALHM3, CALML6, CAMK1D, CAMK2A, CAMK2D, CAND2, CAP2, CAPG, CAPN1, CAPN11, CAPN5, CAPRIN2, CAPS, CARD16, CARD6, CARD8, CARNS1, CASKIN2, CASP1, CASP10, CASP4, CATSPERD, CAV2, CBR3, CBS, CBX5, CC2D2A, CCDC102A, CCDC107, CCDC120, CCDC126, CCDC148, CCDC15, CCDC28B, CCDC33, CCDC59, CCDC74A, CCDC87, CCL28, CCM2L, CCN4, CCN5, CCNDBP1, CCR7, CD164L2, CD27, CD36, CD82, CD83, CDA, CDAN1, CDC42BPG, CDC42EP1, CDH1, CDH3, CDH5, CDHR2, CDHR4, CDK10, CDK6, CDKAL1, CDKL1, CDKN1A, CDKN2D, CDX2, CEMIP, CEP135, CEP164, CEP19, CEP41, CEP85L, CERS1, CERS4, CERS6, CES3, CETP, CFLAR, CHAC1, CHCHD6, CHD3, CHML, CHMP1B, CHMP4C, CHMP7, CHRD, CHRM3, CHRNA5, CHRNA9, CHST11, CHST3, CHST6, CIB2, CILK1, CIMAP1B, CIMAP1C, CIPC, CISH, CKAP4, CKS2, CLCF1, CLCN4, CLCN5, CLCNKB, CLDN20, CLDN7, CLDN9, CLEC2B, CLGN, CLIC3, CLIC5, CLIP2, CLMB, CLMP, CLPP, CLYBL, CMTM3, CMTM6, CNGB1, CNKSR1, CNNM4, CNTLN, COA3, COA6, COA7, COIL, COL12A1, COL13A1, COL15A1, COL16A1, COL25A1, COL4A3, COL9A2, COL9A3, COLQ, COMMD7, COMMD8, COMT, COMTD1, COX10, COX6B2, CP, CPA4, CPED1, CPLX3, CPM, CPPED1, CPS1, CPT1C, CRABP2, CRACDL, CRB1, CRB2, CREB1, CREG2, CRIP1, CRISPLD1, CRISPLD2, CROCC, CRTAC1, CRTC1, CSDC2, CSF1, CSF1R, CSGALNACT1, CSPG4, CSRP2, CT83, CTC1, CTDSP1, CTNNB1, CTPS2, CTTNBP2, CUEDC2, CUX1, CWC27, CXCL16, CXCL8, CXXC5, CYB561, CYGB, CYP11A1, CYP1B1, CYP20A1, CYP24A1, CYP27C1, CYP2U1, CYP46A1, CYP4X1, CYSLTR2, CZIB, D2HGDH, DAAM1, DAGLA, DAND5, DAPK2, DBN1, DBNDD1, DBNDD2, DCLRE1A, DCN, DCST2, DCXR, DDR2, DDX60, DDX60L, DEGS2, DENND1B, DENND2A, DENND2B, DENND5B, DENND6A, DEPTOR, DES, DFFB, DHRS3, DHRS7B, DHRS7C, DHX35, DIO2, DIXDC1, DKK1, DKK3, DLG2, DLG3, DLL4, DLX1, DLX3, DMBX1, DMTF1, DMTN, DMXL2, DNAAF5, DNAH17, DNAH2, DNAJC1, DNAJC12, DNAJC15, DNAJC17, DNAJC22, DNAJC6, DNAJC7, DNM3, DNMT3B, DNPH1, DOCK10, DOCK2, DOCK3, DOK3, DOK7, DPP3, DPPA2, DPYSL3, DRC9, DTNA, DTWD1, DTX4, DUSP18, DUSP5, DUSP6, DUSP9, DZIP3, EBI3, ECEL1, ECHDC3, ECM2, EDN1, EDN2, EDNRA, EEF1A2, EFCAB5, EFCAB7, EFNA1, EFNB2, EFR3B, EGR1, EID3, EIF2D, EIF4E3, EIF4EBP2, ELAC1, ELAPOR1, ELAVL2, ELF3, ELF4, ELFN2, ELMO1, ELMOD3, ELOVL3, EME2, EMP2, ENG, ENO3, ENOX1, ENTPD2, ENTPD4, EOGT, EPB41L1, EPC1, EPS8, EPSTI1, ERAP2, ERCC8, ERV3-1, ESPNL, ETAA1, ETS2, ETV4, ETV5, EVA1C, EVI5, EXOC3L4, EXOC6B, EXPH5, EYA1, F2R, F2RL1, FAAH2, FABP6, FAIM, FAM107A, FAM110D, FAM124A, FAM131C, FAM13C, FAM151A, FAM161B, FAM167A, FAM204A, FAM222A, FAM3C, FAM78A, FAP, FAR2, FAS, FAXC, FBLIM1, FBLN2, FBLN5, FBN2, FBXL16, FBXL19, FBXO27, FBXO33, FBXO4, FBXO41, FBXO46, FBXO48, FCGR2A, FCHO1, FERRY3, FGD3, FGF18, FGF2, FGF21, FGFBP1, FGFR1, FGFR1OP2, FHAD1, FIBCD1, FIGN, FILIP1, FJX1, FMN2, FMNL1, FMNL3, FMO4, FNBP1, FNDC4, FOLR1, FOSL2, FOXC1, FOXN1, FOXN4, FOXP2, FOXQ1, FRMD3, FRMD4B, FRMD6, FRYL, FSCN2, FSD1, FSTL1, FSTL3, FUNDC1, FYCO1, FZD7, FZD9, GABPB2, GABRG2, GAL3ST1, GALNT10, GALNT12, GALNTL6, GAR1, GAS1, GAS2L2, GAS2L3, GAS7, GATA3, GATB, GBP3, GCDH, GCLC, GCLM, GDE1, GDF6, GDPD3, GEM, GFER, GGT1, GGT5, GIN1, GIPC3, GJA3, GJB3, GJC2, GLCE, GLI1, GLI2, GLI4, GLIPR2, GLIS3, GLMN, GLP2R, GLS, GLT8D2, GNAT3, GNG11, GNGT1, GOLGA6L9, GOSR1, GPAT3, GPN1, GPNMB, GPR141, GPR160, GPR161, GPR3, GPR37, GPR39, GPR87, GPRC5C, GPRIN1, GPRIN3, GPS2, GPSM1, GPT, GPX8, GRB10, GRB7, GREM2, GRHL2, GRID1, GRIP2, GRM1, GSTM4, GTF2I, GTF2IRD1, GTF3C6, GYG2, GYPC, H1-0, H1-2, H1-4, H2AC12, H2AC17, H2AC6, H2AC8, H2BC11, H2BC12, H2BC21, H2BC5, H2BC9, H3C10, H3C2, H3C7, H4C4, H4C5, H4C8, H4C9, H6PD, HABP4, HAP1, HAS2, HAUS3, HAUS8, HAX1, HCAR2, HDAC7, HDAC9, HDGF, HECW2, HEG1, HELZ2, HEMK2, HES2, HES6, HEXD, HEXIM1, HEXIM2, HEY1, HFE, HGF, HHIPL2, HIF1AN, HINT3, HIPK2, HIVEP3, HLCS, HLF, HMBS, HMMR, HNF4A, HOGA1, HOMER3, HOXA10, HOXA3, HOXA4, HOXA5, HOXA6, HOXB6, HOXB7, HOXC11, HOXC6, HOXC9, HPD, HPN, HPSE2, HR, HRCT1, HRH1, HRK, HSBP1L1, HSD3B7, HSH2D, HSP90AA1, HSPA6, HSPB1, HSPB7, HSPB8, HTR1D, HTR3A, HYCC1, HYKK, HYLS1, IDNK, IDUA, IER5, IFI16, IFI44, IFI44L, IFIH1, IFIT1, IFIT2, IFIT3, IFITM2, IFNGR2, IFNLR1, IFRD2, IFT88, IGF2BP1, IGFBP3, IGFBP5, IGFBP6, IGFN1, IGSF10, IGSF9B, IKBKE, IL11, IL17RE, IL1R1, IL20RB, IL22RA1, IL27RA, IL7R, INCA1, INHA, INHBC, INMT, INPP4A, INPP5F, INPP5J, INPPL1, INSL4, INTS15, INTS7, INTS8, INTU, IPO8, IQCK, IQGAP2, IRAK1BP1, IRF7, IRS1, IRX3, ISLR, ISYNA1, ITFG2, ITGA2B, ITGB8, ITGBL1, ITPKB, IZUMO4, JADE2, JDP2, JOSD2, JPH2, KANK1, KANK4, KANSL3, KBTBD8, KCNG2, KCNH2, KCNIP3, KCNJ12, KCNK15, KCNK3, KCNMA1, KCNN4, KCNQ1, KCNQ4, KCTD14, KCTD15, KDM1B, KDM7A, KHDRBS3, KIAA0040, KIAA0319, KIAA0319L, KIAA0513, KIAA0825, KIAA1958, KIF18A, KIF3A, KLF15, KLF9, KLHDC7B, KLHDC8B, KLHL12, KLHL13, KLHL23, KLHL24, KLHL30, KLHL35, KLHL38, KLHL41, KRCC1, KREMEN2, KRR1, KRT10, KRT15, KRT17, KRT4, KRT7, KRT80, KRT81, KRT86, KYNU, L3MBTL2, L3MBTL3, LAMB3, LARS2, LBX2, LCA5, LCLAT1, LCTL, LDAF1, LDB3, LDLRAD1, LDLRAD4, LGALSL, LGSN, LHX4, LHX6, LHX9, LIF, LIFR, LIMS2, LIN9, LIPT2, LMAN1L, LMO1, LMO2, LMO3, LMO7, LONRF2, LOX, LPAR1, LPAR5, LPIN3, LPXN, LRATD2, LRCH4, LRFN4, LRG1, LRP1, LRP3, LRRC10B, LRRC41, LRRC61, LRRN2, LSM5, LTA4H, LTBP2, LTBP3, LTBR, LUC7L, LVRN, LY6D, LY6K, LYPD3, LYRM9, LYSMD1, LYSMD2, LZTS2, LZTS3, MAB21L3, MAGOHB, MAK, MAMDC2, MAML3, MAMLD1, MAN1A2, MAN1C1, MAOA, MAOB, MAP1A, MAP1B, MAP2, MAP4K2, MAP7, MAPK11, MAPK3, MAPK4, MAPK8IP2, MAPKAPK3, MAPRE2, MAPRE3, MARCKS, MASP1, MAST2, MATK, MB, MBNL3, MCAM, MCC, MCIDAS, MCL1, MCM5, MCPH1, MDFIC, ME3, MED19, MED24, MEOX1, MESP1, MESP2, METAP1D, METTL18, METTL4, MFAP4, MFSD11, MGAT4A, MGAT5B, MGLL, MGST2, MICA, MICALL1, MICALL2, MICU2, MINAR1, MISP, MIX23, MKNK1, MKS1, MLKL, MMACHC, MME, MMP19, MMP24, MMP7, MMRN2, MN1, MOB3B, MOCOS, MOCS2, MORC1, MORC3, MORN4, MOV10L1, MPHOSPH9, MPP1, MPP2, MPZL2, MPZL3, MR1, MRAS, MRO, MRPL11, MRPL15, MRPL23, MRPL24, MRPL28, MRPL3, MRPS15, MSI2, MSRB3, MSS51, MT2A, MTA3, MTARC1, MTBP, MTMR11, MUC1, MUC13, MUC16, MX1, MXD1, MYBL1, MYCBP2, MYD88, MYL6B, MYLK, MYLK3, MYO1G, MYO7A, MYO9A, MYOM3, N4BP3, NABP1, NABP2, NACAD, NACC2, NAGK, NAGPA, NALCN, NANOS1, NAV1, NAV2, NAV3, NBPF11, NCALD, NCAPH, NCCRP1, NCF2, NCKAP5, NCS1, NDRG2, NDST1, NDUFA9, NDUFC1, NEIL3, NEK3, NEK6, NELFCD, NEO1, NES, NEXN, NFAT5, NFATC1, NFATC2, NFE2, NFIC, NFKBIE, NFKBIZ, NGEF, NGFR, NGLY1, NHLRC1, NHSL3, NICN1, NKX2-1, NLGN3, NLRP1, NLRX1, NME6, NMNAT2, NMT2, NNMT, NPEPL1, NPR3, NPY4R, NQO1, NR1H3, NR1I3, NR4A3, NRG4, NRP1, NSMAF, NSMCE1, NT5DC3, NT5E, NTN1, NTN4, NTRK2, NTS, NUDT15, NUDT3, NUDT6, NUDT7, NUPR1, NWD1, NXPH3, NYAP1, NYAP2, NYNRIN, OASL, OBSL1, OCIAD2, ODAD2, ODF2, OLFML1, OLFML2A, OPRK1, OSBPL5, OSGIN1, OSTM1, OTOF, OTOGL, OTX1, P2RX5, P2RY6, P4HA1, PACSIN1, PAG1, PALLD, PALM, PALM2AKAP2, PALMD, PANX2, PAPPA, PAQR3, PARP10, PARP2, PARP4, PARP9, PCDH9, PCDHGC3, PCLO, PCOLCE2, PCSK1, PDE11A, PDE1A, PDE3A, PDE8B, PDGFB, PDGFRB, PDK2, PDLIM2, PDLIM4, PDZD2, PDZK1, PDZK1IP1, PEAR1, PEMT, PER2, PER3, PEX12, PEX39, PFAS, PFDN1, PHF19, PHF2, PHF23, PHF7, PHLDA1, PHLDA3, PHOSPHO1, PHYHIP, PI3, PIGB, PIGC, PIGF, PIGH, PIP5KL1, PITPNM2, PITPNM3, PITRM1, PITX1, PITX3, PKD1L2, PKD2, PKD2L2, PKDCC, PKIG, PKN3, PKP3, PLA2G3, PLA2G4B, PLA2G4C, PLA2G4D, PLAAT2, PLAC8, PLCB1, PLCB2, PLD6, PLEKHA2, PLEKHA4, PLEKHA7, PLEKHA8, PLEKHF1, PLEKHG4, PLEKHG5, PLEKHG6, PLIN2, PLIN4, PLIN5, PLK3, PLXDC2, PLXNA3, PLXNB1, PLXNB3, PNMA1, PNMA2, PNPLA2, PNPLA8, POC5, POLE4, POLG, PON1, PON2, POU2AF3, POU6F1, PP2D1, PPFIA4, PPFIBP2, PPIL1, PPP1R12C, PPP1R21, PPP1R26, PPP1R3C, PPP1R3G, PPP1R9A, PPP4R1, PRAF2, PRDM1, PRDM10, PRDM11, PRDM6, PRKCH, PRMT2, PROM1, PROSER2, PRPH, PRR12, PRR15, PRR5L, PRRG4, PRRX2, PRSS21, PRSS23, PRSS36, PRSS56, PRSS8, PRTFDC1, PSCA, PSD4, PSG4, PSG5, PSMB10, PSTPIP2, PTCHD4, PTGES, PTGES3L, PTGFRN, PTGS1, PTH1R, PTP4A1, PTPN2, PTPN23, PTPRA, PTPRE, PTPRH, PTPRR, PWWP2B, PXDC1, PXYLP1, PYCR1, PYGO1, QPRT, QRSL1, QTMAN, QTRT1, RAB11FIP3, RAB17, RAB27A, RAB3IL1, RAB3IP, RAB42, RABGEF1, RABIF, RAC3, RAD21, RAD51D, RAD9B, RAET1E, RAET1G, RAI1, RAI14, RALGAPA1, RALGPS1, RAP1GAP, RAPGEF4, RARG, RARRES2, RASD2, RASGEF1A, RASL10B, RASSF7, RASSF9, RBM14, RBM24, RBM26, RBM47, RBM6, RBMS3, RBMX, RBP1, RBP2, RBPMS, RCHY1, RCN1, RCOR2, RDH5, RELL1, RFESD, RFTN1, RGCC, RGL1, RGS17, RHBDL2, RHOB, RHOBTB1, RHOV, RIGI, RIMS2, RIN2, RIN3, RIPK1, RNASEH2C, RNF112, RNF125, RNF141, RNF144B, RNF150, RNF157, RNF182, RNF208, RNF217, RNF43, ROR2, RORA, RORC, RPAP3, RPGR, RPH3AL, RPRM, RPS6KA2, RPS6KA5, RPS6KL1, RPTOR, RREB1, RSPO3, RSRP1, RTN4IP1, RTN4R, RTN4RL2, RTP2, RUFY1, RUNX3, RYR2, S100A14, S100A16, S100A2, S100A3, S100P, S1PR2, S1PR4, S1PR5, SACK1A, SACK1F, SALL4, SAMD11, SAMD9, SAMHD1, SAT1, SAYSD1, SBK1, SCAMP2, SCARA3, SCARA5, SCGB3A2, SCMH1, SCML2, SCN1A, SCN2B, SCN4B, SCNN1A, SCNN1D, SCOC, SCRN2, SCUBE1, SDC3, SDR16C5, SEC14L4, SELPLG, SEMA3A, SEMA3B, SEMA4C, SEMA4F, SEMA6B, SEMA6D, SEPTIN8, SERINC5, SERPINB5, SERPINE2, SERPING1, SERPINH1, SERPINI1, SERTAD1, SETBP1, SFXN4, SGCE, SGK1, SGPP2, SH2D5, SH2D6, SH3PXD2A, SH3RF2, SH3TC1, SH3YL1, SHOC1, SHROOM3, SIRAL1, SLC11A1, SLC12A2, SLC12A3, SLC12A8, SLC13A4, SLC16A14, SLC16A2, SLC16A6, SLC17A7, SLC1A1, SLC22A3, SLC25A43, SLC26A4, SLC27A2, SLC2A5, SLC30A3, SLC35A1, SLC35C1, SLC37A1, SLC38A5, SLC38A7, SLC39A10, SLC41A2, SLC43A1, SLC44A3, SLC46A3, SLC4A3, SLC4A8, SLC6A9, SLC7A8, SLC9A1, SLF2, SLFN5, SLIT2, SLITRK2, SLX4, SMAD1, SMAGP, SMARCAL1, SMC4, SMIM14, SMIM2, SMIM3, SMTN, SMYD5, SNAP25, SNCG, SNTB1, SNUPN, SNX29, SOCS1, SOCS2, SOCS7, SORBS1, SORBS2, SORBS3, SORCS2, SORL1, SOX18, SOX2, SOX4, SP100, SP4, SP8, SPATA17, SPATA20, SPEG, SPINK4, SPINK5, SPINT1, SPRYD3, SPRYD4, SPTB, SPTBN2, SPTBN4, SPX, SRC, SREK1IP1, SRRM3, SRRM4, SRSF8, SRXN1, SSTR1, ST14, ST6GAL1, STAC2, STAG2, STAM2, STARD10, STAT1, STAT5A, STAT6, STC2, STIM2, STING1, STK11, STK17B, STRA6, STX12, STX1B, STXBP2, STXBP3, SUCNR1, SULT1A1, SULT2B1, SUSD1, SUSD2, SUV39H1, SV2B, SVEP1, SVOPL, SYDE1, SYNC, SYNPO, SYT12, SYT13, SYT17, SYT4, SYTL2, SYTL3, TACO1, TANGO6, TAPBPL, TARS3, TBC1D12, TBC1D30, TBC1D7, TBC1D8, TBCCD1, TBKBP1, TBL1XR1, TBX1, TBX18, TBXAS1, TCERG1, TCF25, TECPR2, TENM2, TEP1, TERF2IP, TET1, TET3, TEX14, TEX30, TEX36, TFAP4, TFEB, TFPI, TFPI2, TFR2, TGFB1I1, TGFB2, TGFB3, TGFBR3L, TGFBRAP1, TGM2, THADA, THAP8, THBS2, THEM5, THRA, TIAM1, TICAM1, TIGD1, TIGD3, TIMCC, TIMELESS, TIPARP, TJP3, TLCD3A, TLE2, TLE5, TLE6, TLL1, TLR4, TLR6, TLX3, TM4SF19, TMC5, TMCO4, TMEM100, TMEM101, TMEM116, TMEM117, TMEM121, TMEM126A, TMEM130, TMEM131, TMEM132B, TMEM139, TMEM144, TMEM145, TMEM170A, TMEM178A, TMEM179B, TMEM184A, TMEM218, TMEM234, TMEM26, TMEM38B, TMEM45A, TMEM52B, TMEM62, TMEM9, TMEM91, TMEM92, TMOD2, TMPRSS3, TMTC2, TNC, TNFAIP2, TNFAIP3, TNFRSF11B, TNFRSF25, TNFSF10, TNFSF13, TNNC1, TNS1, TNS2, TNS3, TNS4, TOM1L2, TOMM40L, TOP1, TOR1B, TOR4A, TP53I11, TP53INP2, TP63, TP73, TPD52L1, TPPP, TRABD2A, TRABD2B, TRAF3IP2, TRAF5, TRAF6, TRAPPC3L, TRAPPC9, TRIB3, TRIM14, TRIM36, TRIM54, TRIM62, TRIM66, TRIML2, TRIP6, TRPA1, TRPC1, TRPV2, TRPV4, TSC22D2, TSC22D3, TSG101, TSHZ2, TSLIG3C, TSPAN1, TSPAN10, TSPAN11, TSPAN12, TSSC4, TSTD3P, TTC12, TTC13, TTC16, TTC39A, TTC39C, TTLL1, TUBB1, TUBB3, TUBB4A, TUBB4B, TUBG2, TUBGCP5, TUFT1, TXNDC15, TXNIP, TXNRD1, TXNRD2, TXNRD3, TYRO3, TYRP1, TYW1B, UACA, UBA7, UBE2D4, UBE2E1, UBR3, UBXN11, UBXN8, UFC1, ULK2, UNC13B, UNC13D, UNC80, URGCP, UROD, USF2, USH1C, USP11, USP2, USP21, USP43, USP45, USP46, USP6, UVSSA, UXS1, VAMP8, VASH1, VAV3, VDR, VEGFA, VEGFB, VGLL3, VIPR2, VIT, VPS8, VRTN, VSIG10, VWA5B2, WDR26, WDR31, WDR47, WDR7, WDR72, WDR86, WFDC3, WFIKKN1, WNT10B, WNT11, WNT16, WNT5A, WNT6, WNT7B, WSB2, WWC3, ZBTB16, ZBTB2, ZBTB3, ZBTB38, ZBTB39, ZBTB47, ZBTB7B, ZBTB8A, ZC3H10, ZC3H7B, ZCCHC3, ZFAND4, ZFP36, ZFP37, ZFP64, ZFX, ZFYVE1, ZFYVE28, ZG16, ZHX2, ZKSCAN2, ZMYM1, ZMYND8, ZNF114, ZNF169, ZNF18, ZNF184, ZNF219, ZNF274, ZNF280C, ZNF282, ZNF300, ZNF333, ZNF358, ZNF362, ZNF441, ZNF444, ZNF445, ZNF449, ZNF467, ZNF469, ZNF483, ZNF497, ZNF507, ZNF517, ZNF521, ZNF524, ZNF532, ZNF573, ZNF579, ZNF580, ZNF584, ZNF600, ZNF605, ZNF608, ZNF618, ZNF629, ZNF678, ZNF688, ZNF689, ZNF692, ZNF70, ZNF747, ZNF777, ZNF782, ZNF799, ZNF827, ZNF831, ZNF837, ZNF839, ZNF843, ZNF860, ZNF862, ZNF888, ZNRF2, ZP3, ZXDC
